Paper: PMC11097712
Source: Rummagene, which extracts columns of genes from supplementary tables. Genes are given as human symbols even where the study used another organism, and not in the table's order.

Column: JCMM-28-e18379.nxml-TABLE_1-Gene
Genes (8): PCSK1N, GHRL, GAPDH, MRC1, CHGA, CD86, SPINK4, TTR
